Paper: PMC8280795
Source: Rummagene, which extracts columns of genes from supplementary tables. Genes are given as human symbols even where the study used another organism, and not in the table's order.

Column: EMBJ-40-e106317-s002.docx-0-Gene_target
Caption: (Ran et al, 2013). All gRNA sequences and cloning oligonucleotides are listed in Table **EV1**  Table EV1  Click here for additional data file
Genes (13): ID1, ACVR1C, ACVR1, SMAD2, SMAD6, ATOH8, ACVR1B, ID3, ACVR2B, ACVR2A, SMAD3, SMAD7, GAPDH
